Gene lists read by software from the paper's tables and supplementary files (Rummagene). Names were converted to human gene symbols, whatever the organism studied; row order is not kept.

Genes (1581): EIF4H NR2E1 NDUFC2 NPAS3 CREBL2 RNF38 S1PR1 CSDE1 RHBG VHL CENPM ATOX1 PYGL MCM4 RLF NDUFS8 HSPA8 GCSH RBMX GTF2F2 CDV3 CHAF1A KIF20A DYNLL1 BAMBI CLNS1A ATP1B4 FAXDC2 SSR3 TAF13 DDIT3 ACSBG2 SPAM1 NFYB ATIC ZIC1 DNAJC19 TXNDC2 WFIKKN2 G3BP2 UBE2C RRP1 CLU PKDCC RAB6A APLP2 SFRP5 BRD9 DHX8 FHL1 CNDP2 NAB1 POLR2J TMEM179B SRP9 EFNB1 RFC2 TSC22D3 NEUROG1 MRPL18 LUC7L3 ASPM CHCHD2 CA2 HSPD1 CLRN1 TOMM5 KIRREL2 CRIP1 TSC22D1 TBX22 CIBAR1 MRPL11 STOM PNO1 CLSPN ANLN CEBPD RHOB EHD1 EIF3K TMEM233 TBC1D4 GABRQ PRDM16 ETF1 XTBD1 CTNNA1 MRPS30 ETFB RBPJ GAS2 INCENP CSRNP3 SUV39H1 OTX1 ADAM22 DCTPP1 MRPL12 MAGOH PLCH1 ENTPD7 FUOM MRPL33 PRPS2 SRRT SPCS3 ANKRD11 PDGFRA FOXK2 ALDH4A1 CSTF3 HSPB8 SNRPC ATP5F1C PAIP2B WNT3A DUSP8 EIF3J SET EIF3M BCL7B SOX5 NUDC SPC25 ASF1B MAX AHCY TNRC6A HNRNPK PSMC5 MN1 SF3B4 CARHSP1 TPD52L1 PSPH NPDC1 BTG1 EIF4A3 PPT1 GLI3 MYL9 EIF3L SDCBP2 EXOSC4 ADGRD2 PIK3R1 MRPL10 SKP1 FOXO1 F11R NUMA1 TPM4 EPDR1 LGI1 SRSF3 CNPY3 SORBS2 PSMB1 SMC4 UBE2S DDR1 HAGH ATAD2 RSPO1 PDCL3 SSB GALNT11 SSR4 NUF2 ALDOB ACTG1 SPEN RIN2 ARL2 CKAP2 NCBP2 GAMT IL1RAPL1 ENAH NCKIPSD EPHA4 ATP5PB EPHA2 SNRPD2 DDX6 AP3S1 NONO METTL24 ANGPTL7 TSPAN2 TOP2A PTTG1 MRPL49 HSD17B10 EIF2S2 EIF3I NDUFS4 ZNF865 PODXL MSH4 COL4A6 UCP2 ASH1L SRSF7 NOP58 MRPL27 DAG1 GDI2 LAMTOR4 SFT2D1 LAMP2 YWHAQ TIMM9 LAPTM4A WDR83OS BCAM EPAS1 VPS29 MAD2L1 CKAP5 ENPP6 EFNB3 BDH2 TOX DDX3X UBE2H PM20D1 SCAMP4 COX4I2 TMBIM6 KCTD15 ACTR2 DYNLT2B SAP18 FAM168A SLC16A4 SRSF9 CDC26 ZNF219 RNF185 TTF1 CLIC4 TACC3 MTPN TPT1 ACTL6A SIRT5 ALDH7A1 PCBP2 DNAJC9 CLCN7 ITPR3 EIF3D HMG20A TIPRL CMC2 SMC3 CDCA7L PBXIP1 GLRA2 PRPF19 NSL1 SPC24 NDUFA8 SIX1 CLIC2 SNRNP70 OGT CS CCDC86 HYPK NAP1L1 MRPS18C MCM2 SYNE1 RTN1 NHP2 COL1A2 PLK3 HES1 UBA52 DUT UHRF1 BMP4 ANXA13 NODAL MRPL32 PDRG1 LIX1 FAM13B NT5DC2 SFPQ LRP8 TBL1XR1 TMEM11 ABCD2 NDUFA7 SF3B5 LARP7 TOR4A RNF152 TUBB NDUFB6 BCL2L14 TAF15 VCP KRTCAP2 TCF12 INSIG1 RNF217 NDFIP2 AXIN2 GNG5 MRTO4 TRIQK MAP6D1 PEBP4 SNRPE CCT8 UNG TAF11 CTTN EPHB2 SNAPIN CWC15 NOP53 KGD4 ELL3 SCOC EIF3A HES4 U2SURP SEC62 FEN1 FGFR3 DOK6 HS6ST1 DNER NDUFA13 LRRIQ1 THBD ID1 PURB MKNK2 STXBP6 PPARA EIF2S3 COL11A1 TMEM254 CAVIN1 DDT NDUFS5 TGOLN2 SURF6 DOCK8 FAM20A MRPL57 GPC4 BCL9 PACSIN2 PDCD4 MGLL GLRX EIF3G SCARB2 RNF157 PABPN1 PSMD7 TNIK KRT5 CD34 ABI2 DNMBP ZNF367 DNAJB2 UTRN DHX58 TRA2A JUND RCN3 GDPD2 SGCB DDX46 ATP6V0B ING5 FOXO4 MRPS12 FNDC3B VRK1 ATP5F1E NFIB FAM50A PBK HP1BP3 CTNNB1 RAC3 HADH CDK4 PRRC2A HSPA1A PAWR SUMO4 DNAJC8 SLC45A4 MEAK7 RCC2 VBP1 SNRPG NACA SLC25A39 CEP97 PCF11 SPOCK3 HELLS SWAP70 PCSK5 CISD1 ITPR2 FST LRP2 DKC1 KPNA4 GAS1 H1-0 MTFP1 ANXA1 SMIM15 NCMAP MSI1 RNF24 DDRGK1 CMBL AAMDC CHMP2A ARL6IP1 SNRPA1 PDS5B DAPL1 SRSF6 SRGAP2 HSD17B14 CANX ZFAND2A TCF7L1 PRRG1 GINS4 POMP INPP4B TSPAN33 CENPV TMC7 NPEPL1 EFHD1 EDF1 ZFAND5 PREX1 CCNA2 PRELP PSMB6 KIF11 FOXP4 SMC2 MAFK ITM2A DHRS9 NDUFB11 NDUFA9 ADGRB2 SP5 FOXG1 SLC29A1 HSPB1 MPHOSPH6 ARHGAP27 AKAP8L ZFHX4 DPY19L1 COL8A2 PRKAG1 SLC7A5 CAPNS2 PUF60 GTPBP8 LSM4 CTSS NCAPH CDC5L EPHA3 HADHB ENY2 DPY30 ITGA7 CHCHD1 LSM6 TWSG1 RBBP6 FARP1 SUCLG1 MARVELD1 MSH6 ZBTB18 DYDC2 VAMP4 MYO1C TGFBI ASPA NPC1 ZNF646 NDUFA6 GPATCH8 HSP90AB1 PLPP3 HNRNPM PLSCR3 ASAP2 HNRNPR KAT6B CHAC1 FAM181A UQCRQ SERPINE2 PSMC2 PLK1 PFDN4 SLC20A2 TMEM98 LIPG AKIRIN1 CEBPZ LAPTM4B ZCCHC24 FOXD2 MED9 NOP16 PHLPP1 GJA1 SLC38A2 CDKN1A SMIM11 FOSL1 EPO CCNB3 ZNF706 CDCA3 CTH CD63 LIG1 NCOA5 MPHOSPH8 PYURF CDON ATP5MG PSMA5 AMDHD1 RNASEH2B AK2 PDGFRB SOX4 NOP56 SGK1 FIS1 CD2BP2 SALL3 CD81 OSR1 ID2 CBY1 MRPS18B DIDO1 CAPN2 LAMA5 KMT5A PIN1 MSMO1 POLR2F EEF1D PBX4 RNF7 HECTD2 UTP15 CNN2 CPSF6 SMARCD1 SLC25A33 NDUFA12 DLD RNF169 PAIP2 HSDL2 ATP2C1 CSPG5 POLR2A ZBTB4 FKBP3 EMP1 SERINC1 CP NDUFB2 MRPL54 EMB ATP5MC3 CACYBP ZNHIT3 TMEM86A TMSB4X SLC6A2 PARK7 BUB1B HIGD2A PBDC1 GNG7 CCT3 RRH MIA ESD ADAMTS3 FAH KCNN3 MIF OFD1 EMC4 TUFM HAX1 GLRX3 TMED7 NOTCH3 NPAS1 PSMD9 FOXP2 PLA2G12A EIF4EBP1 NUTF2 ARK2C TXNDC9 CHCHD6 PET100 PLA2G6 FKBP4 PAX6 PLEKHB2 USP36 NFAT5 RDH10 NDUFC1 REEP5 SKA1 GRM3 HEXIM1 ZEB1 CHD7 SPCS1 CROT DDIT4 ASPH ARG2 KMT2E KCTD17 UBE2T PIM1 COX4I1 APEX1 PTS KNSTRN CMC1 TMEM35A PARP1 ELOF1 POLA1 GMNN BCL2 FAM162A PA2G4 RASSF7 POLR2H PPP1R2 PECR ACTR6 RBM43 PRDX2 U2AF1 USF1 GSTZ1 PRDX5 STIP1 BCAT2 PAQR6 DEK MRPL42 FOSB POLE3 DNAAF11 PTPRN2 KLHL5 SOD2 CYB5A SLC26A5 EIF3B NME5 MRC2 STAT3 TSKU SLCO5A1 SNU13 EIF5A2 ZEB2 EGR1 NPNT RFX2 ZBTB20 FYB1 EMC7 SNRNP200 SCG3 ST6GALNAC3 EIF3H NDUFS3 MELK EIF1B DHDDS DNAAF19 FIBIN TARDBP LPIN1 ATP5PO GPSM1 SRSF2 LRRC58 AK1 EFNA5 FKBP14 HMGN3 LPAR4 SDHD COMMD3 FIBCD1 HSD3B7 KRT18 CPN1 TIMP3 CNN3 FTL GRK6 VEZF1 DMXL1 CLCF1 THOC2 OTX2 PLIN4 LZIC SIK1 CHD3 FAM43A MEIS2 PSMA4 FBXW7 PGRMC1 MRPL39 TOP2B SMIM8 NRARP PSMA8 MCM5 CBR1 CKS1B SLC16A9 TKT CSRP2 LRP1B CTTNBP2NL PPP2R1B PRSS35 SLBP PHF5A EIF4B SNRPB TAGLN EIF3C TK1 SLC1A4 CIMAP1B TTC3 LFNG ABI3BP SMIM7 HEY1 ZFP36 NDUFAB1 THOC6 UFD1 AMPD2 VAT1 DSP COL5A1 HSPA5 NDUFA1 RWDD1 TLE1 CBX3 IGF1 SESN1 TMEM106A WLS NDUFB7 MACROH2A2 HNRNPUL1 MAPK6 CTSK RBM5 PRC1 ITGBL1 TENT5C COPE PRELID3B CLSTN1 ITM2B NUSAP1 PEBP1 LAMTOR3 AIMP2 JDP2 FBXO9 PLK2 RNASET2 STEAP4 CLIC1 ODC1 SLC8A1 SF3B3 SYF2 FDFT1 ELOC DLGAP5 EPHX2 MRPL13 SOX8 PTBP1 SPRED1 SLC6A9 MGAT5 PFDN6 AGTR1 SDC4 POU3F2 ILF2 TOB1 TSPEAR WSCD2 SULF1 MIEN1 CFL1 SELENOM GRIA2 NME3 CCN2 FEZF2 NUDT21 STARD9 KIF22 MYL6 BAZ1B NDUFB8 BUB1 METRN GAPDHS FUBP1 SEC11A CENPE GCDH ZNF609 SAE1 FGFR2 SREK1IP1 NEO1 DMGDH RNF44 COMT FAM107B PSMA1 ABCF1 PIF1 CNP CDC14B CSNK1A1 RTCB GLDN TNFRSF19 CNOT6 RSRC2 NID2 PSMB2 FGFBP3 SAT1 ATF3 KDM1A BCKDHB SDHAF2 LMNB1 GTF2A2 EMC10 CLIP3 NRIP2 VDAC3 ING4 DNMT1 XBP1 APRT TARS3 SMDT1 PHF24 IGLON5 ATP6V0E1 RHPN2 LSM8 HMGN1 CA12 RFC4 EIF3F IER3IP1 UFC1 CHD2 B4GALT4 BASP1 AHNAK PRRC2B IDH2 QDPR SMIM19 B3GAT1 PSMB4 KLF5 BUB3 SUMO2 ATP5MF TCP1 APOA1 SMOX GCHFR NDUFA3 CLDN5 LDLR CMC4 PRIM1 GLO1 BHMT TAF10 CCT5 SPARC EIF4A1 DCXR FAT1 PPP1R1C RBX1 PPIG EIF4G3 BRK1 MRPS28 SLC16A2 ERAS GLDC SNRPA NBL1 TWIST1 COX8A NUPR1 PRKCD ISOC2 NAPSA NDUFB9 GINS1 BAG2 TFAP2A RAMP2 NFU1 AIFM3 PLTP INSM1 SLC10A1 IGF2BP2 SART1 COX6A1 NUP35 CETN2 LAMA2 POLR2C VEGFA SMO FAU U2AF2 RCL1 WASF3 METRNL RSL24D1 LHFPL2 MECP2 SPOCK2 SLC3A2 MKX SNX12 PSENEN TMOD2 PRDX4 CYC1 CSNK2A1 PIK3IP1 ECI1 METAP2 MAMDC4 MEX3A ATP5MK MPDU1 PDCD6 SYCE3 WNT8B OTUB1 VIM SPATA18 GPX2 PFDN5 NNT TGIF1 PSMA3 GADD45G MPLKIP UFM1 ETNK1 TMED5 SPRY1 PRKD2 NTRK2 PTP4A2 POLR2D PSMC3IP ANP32A PRPF6 NDUFB10 DCTN4 NDUFB5 ITGB5 SEC61B RNASEH2C SLAMF6 FGFR4 DUSP1 IDI1 PSMB3 SNCB TIMCC PPIB MICOS10 MYCN PTGR1 G3BP1 SLC12A2 SMIM14 VEPH1 PMP22 VIT CTBP1 HMGA1 IK SIX3 NDUFB3 SLC25A6 GM2A NDUFB4 ACAT1 CFD SLC16A10 PAICS TTF2 SNRNP40 GFAP TMEM231 CA5A MYLIP IGFBP2 GPC1 CCNG1 COLGALT2 MRPL16 PRX MEF2C GPS2 ARRDC3 GRIN3B SETD7 NUCLEOLIN NDUFS7 ELAVL3 SDHC MEN1 LIX1L SLC4A2 PRKAR2A ITGB4 LHFPL6 RBM8A SEPHS1 MEAF6 FABP3 GATAD2A SINHCAF LRIG1 CCNI NTPCR CENPF DUSP5 C6 SREBF1 MXRA7 IL6ST ATP5PF C1QBP MRPS33 LSM3 PTN TXN2 UPF3B MVP TUFT1 VKORC1 GPRC5C CA14 CCDC12 PSMB5 SREBF2 LEPROT PBLD CTSA SULT1A4 PCLAF RGL1 ATRX TVP23B HEYL GRM7 CIT QKI UBE2D4 FBRSL1 RBP4 FXYD6 ADD3 ARL4D COQ10B SDC2 HNRNPA0 PRMT1 BBX DMRTA2 TMEM204 SELENOP PIN4 LPL PTP4A1 BOC HAUS2 BAZ2B POLR1E PSMA2 HCFC1 DCK ATP5PD GINS3 NDUFA11 ARHGAP19 CDCA5 RNF213 UBL5 SF3B6 AK4 DAAM2 HSD17B3 ATP6V1G1 NHERF1 EFEMP2 FBL RFC3 CXCL14 HDLBP CRY1 GNPDA1 OLFML2B IPO5 ARRDC2 SLC25A18 CDK16 EPC1 VDAC1 RFX4 PSIP1 LBR EHD2 UCKL1 SGCG PPIH CNDP1 PFKFB3 TEAD1 DDX23 PROCA1 TMEM59 PRDX3 UNKL KLF11 S100A14 ZIC2 TRAPPC1 HDGF SLC6A13 NRP1 NDUFS6 KDM5B KANSL1 TTYH2 RACK1 PNN AHSG SF3B1 CHMP1B TIMP4 SARNP CCT4 USP10 NCCRP1 SNRPD3 EED GADD45B NSD2 TPX2 EMX2 TSPAN7 PFDN2 AP4S1 FOS SRSF4 KIRREL3 JARID2 SBF1 YPEL3 CEBPA SRRM2 HYLS1 IGF2 ZFP36L2 RANBP1 OXA1L FITM2 TIFA ALDH2 FAM3C SLC25A3 CKS2 RAB27A TMA16 BMP1 SRPX2 CHST7 SS18 PCNA KNG1 JUN GRINA WRAP53 CENPK NMNAT3 ALDH1L1 MLC1 NSA2 CDCA7 WNK3 ADD1 NFKBIA GPAM GAREM2 PPP1R15B DACT2 RNF10 PCDH17 VLDLR PSMA6 SH3BGR SMC1A ZNF292 PIGR MCM6 NDRG4 MDK RALA KIF4A PRPF39 HIC2 ID4 SEPHS2 IGFBP4 MRPS11 SEH1L PHB1 DAZAP2 RHOA GAS6 ZBTB42 HAT1 ZNF672 ARHGAP11A SLC13A5 CFL2 MYEF2 DNAJA4 GNG2 NR2F6 PSMD2 SLC1A5 SMARCC2 RBP5 RIMKLA MCM7 DIPK1C ALPL MMP2 SDHB YBX1 OAT BCAN ALAS1 STX19 TMEM80 CCT6A NUP37 HES6 TMED10 NALCN ATP5F1D CIRBP TOP1 SUPT6H DERA ADH5 SEMA6A PNISR DBN1 OIP5 PXMP2 SKIC8 NDUFV2 BTF3 POLR2G GTPBP4 TNFRSF21 BTF3L4 MKI67 ASB8 EYA2 GDF11 MDFIC CKAP2L TOMM7 CCDC6 SERPINH1 SF3B2 BRIX1 KMT2A FABP7 ACAN MED11 HERPUD1 SRGAP3 HPRT1 DDX21 TENM4 F3 SLC6A11 TXNL1 ARGLU1 RAD21 COPZ1 PRDX6 SLC52A3 SSRP1 SYTL1 SEC61G DCN SCP2 FAT4 PSME3 IMP3 NDUFA5 TMEM198 HEPACAM CISH ARF5 PRRT4 GLOD5 RABGAP1L NDNF BSG VDAC2 CDK1 RNPS1 RAB10 CAMK2N2 MOB4 GSTA5 UQCRH EIF3E SOX3 PERP FKBP2 CNEP1R1 SQSTM1 FGD6 CKB CHN1 EEF2 LSM12 B9D2 PITHD1 SLC12A6 DDX42 MRPS23 MRPL20 FAM181B CCT7 OTOS PSMC1 ITGAV ATP5F1B HSP90B1 ZIC5 PSMC3 LMNB2 MARCKS PDGFA ATP1B1 PSMG4 PFDN1 TMCC1 CIRSR BUD31 ASB11 FSTL3 RAN ATP5IF1 OLFML2A YEATS2 PRPF8 PICALM TALDO1 POLR2K FAM53B UBR7 NAA10 TMEM14A NAA20 TTC36 SLIT2 TRMT2B UQCRB MRPL51 SLC22A5 KHDRBS3 SRP19 SRI XRCC2 PSMD6 RALBP1 MGST3 HGD S100B ARPC2 COMMD8 APCDD1 PINX1 DBI PLCB1 LDLRAD4 PKD1 CD68 AIF1L LLPH TFAM OXSR1 SOCS3 SRC EIF6 FKBP5 CCDC117 MYCL EIF4EBP3 CAP1 TUBA1A KIAA1191 MOCS2 ARHGEF40 ROMO1 CDCA8 FNTB PSAP TOR3A DENND3 DNPH1 AURKB NMD3 CDC20 NPC2 APOA2 FAM120C DDX5 ACIN1 IDH3G KLF9 SOX2 SRSF11 ZFP36L1 SH3BGRL MARCKSL1 PNRC2 DDX18 BAG3 PLEKHG4 ABAT CDK6 SLIRP FLNA LMX1B HMGB1 SF1 LSM7 RUVBL2 PIM3 GRAMD2A SSX2IP TMEM50A NMRK2 FZD10 RNF111 CTDSP2 NASP RTF1 TTYH1 SEMA3C JPT1 LSM5 POLR1F GSPT2 CUTA TMEM258 SOD1 CTCF PCBD1 CRIPT CDO1 CACNA1A MDH2 BCL2L10 ID3 ZNFX1 SLC13A4 KLF6 RSAD2 RAB3D AIMP1 GTPBP10 RALB CA8 MRPL34 PSMD13 FAT3 NDUFA10 BMP5 SLC25A53 RHOF PSMB7 STAT1 AMER2 ZNHIT1 COX7B2 KNCN CROCC CD74
Column: ACEL-23-e14251-s001.xlsx-Suppl_table_7-Unnamed_5

Genes (937): EGR1 RHOA ATF3 PTN LYSET KRTCAP2 INF2 TRA2A UBXN4 PCDH7 TBCA MED10 EFNB3 TOB1 GJA1 PPP1R15B PLK3 PMPCB CAMK2N2 ARRB1 PTPRD MEGF8 GRINA EEA1 PPM1A PPP1R26 CACNA1A RXYLT1 EIF1B KLF9 CCT6A CHAC1 SH3GL2 MRPS5 ZNF292 ST6GALNAC3 GPRIN1 ZIC3 DNAJA4 SSBP4 ASPNAT RTF1 ARID1A DGKI CDC26 COPS8 PHOSPHO1 SARNP TFAM MTCH2 PRKAR2A AMER2 HSPBP1 VPS29 ACVR1B ATP6V1G1 RORA SPRED1 KRAS QPCT JUND P2RY1 LSM5 EMC3 SSB SCARB2 ZC3H13 ACTR6 ADGRL2 GATAD2B FAM53C CLDN5 PSMD9 FAM131A TTC9 DYNC1LI1 EIF5 BRI3BP POP7 S100B EIF2S2 COPS4 NAPG PURB MAF1 TFG SSX2IP SHC1 TAF12 SERP2 LRRIQ1 MEF2C GABBR1 MAGOH PCLO SGCB ZNF219 ROBO1 CDV3 SNCB UFM1 DUSP8 ZNF609 IDH2 YJEFN3 CELSR3 AK1 ACTL6A COX6A1 KRT18 HCFC1 ADD1 GLRA2 VDAC2 FNDC3A ZIC2 USP10 SUSD6 ABAT TMEM63A RALGPS2 NDRG2 TACC1 BRD4 TAX1BP1 RLF GJC1 MYT1L PFDN1 RIMKLA MRPS14 NFIB HELZ APOA1 JARID2 SLC12A6 LZIC CNIH2 ACP1 HSD17B10 TNR PSMC5 NDUFA10 NRXN1 NSRP1 UBA52 TFCP2 MAPRE2 PSMA6 POLR2J PUF60 SRSF4 ADAM22 PFKFB3 MCTS1 WDFY3 DNAJB2 ACTG1 ZNF644 ADH5 COA8 ZFPM2 TRMT112 GNPDA1 UCHL1 NRCAM HMGN1 C1D ICA1 PBX4 KRT5 MRPS21 PSMB5 FBXO33 CS TIMM23 SCAF1 EIF3E GUCY1B1 BSG IGSF3 NAP1L1 HDAC9 EMC10 ATP5MF ASTN1 STIP1 ATP5PD PCSK1 CROT CDC5L CMPK1 GRM3 CNTN5 LIX1L RASAL1 MRPL20 GDI2 PRPS2 SESN1 PIP4K2B NHSL2 CTNNB1 SUPT6H OGA FAT1 AP3S1 DDX5 SNAPIN PANK2 MRPL27 DUSP5 SPOCK2 COPS5 HPRT1 DIDO1 TMEM11 TRIP12 PSAP LASP1 MIEN1 HNRNPUL1 CHN1 CELF2 GADD45GIP1 TUB ATP9A SNRNP70 KMT2A FOXO3 MOCS2 PRR18 HSP90B1 ST13 MLF2 FLOT2 MKNK2 CRCP GLRX3 CRMP1 NSD3 SINHCAF NDUFA9 CDIP1 PFDN5 CCT7 TMED10 AIMP1 SNX12 PCSK2 HSPA8 PRDX6 NFKBIA CHD7 MEIS2 PPARGC1B GTPBP4 ZBTB18 TTC39C TMEM240 CPEB2 ATP5PF PPP2R5B MGST3 RAB3B OTOS TUBA1A FBRSL1 GRK3 S100A14 H1-0 SV2A PHKB GAS7 UBE2H MRPS18C FOSB ACTN4 TUBB HSPB1 MAP1LC3B NKAP PSMB4 THOC2 DCUN1D4 ETFB ELAVL3 PEBP1 MRPL14 KDM6B TSPAN2 LAMTOR4 TANC2 CADPS ACSBG2 CCT3 PACS1 PDCL LAPTM4B LENG1 GGT7 KANSL1 BCKDHA NELFE CTCF SPRY4 MXRA7 HNRNPR ZRANB2 AUH REEP1 EIF3H SLC48A1 HINT1 CHMP2A SRSF7 SPCS1 YPEL5 CTSD RAD54L2 SETBP1 AMPH SSRP1 EDF1 CTSL ROMO1 CD68 CISH EIF5B RNF208 CFL2 RNF217 NDUFV3 PSMD2 SNRPE DDX3X ARPC2 CD81 SELENOP BTG1 PSAT1 RASGEF1C ZFAND2A CETN2 FKBP5 SYN3 USP2 MRPS6 LSM12 PINX1 EEIG2 CNPY3 SMARCC2 YTHDF2 ODC1 RAB32 TPM1 EIPR1 LSM6 SRP54 ARL6IP1 VAPB RABIF LEPROTL1 PCDH17 PCP4 PTPN5 EMC2 MED11 PRDX5 DMXL2 OXA1L NUP93 C1QTNF4 FYB1 SNRPC IGLON5 CAMLG TBR1 RCC2 ANAPC10 ACER2 UQCRB ZFP36L1 PPP1R1A PPP1R2 RAB11A GLOD4 ARL1 WDR5 CISD1 DUSP4 GNB2 AK2 NRDC ARHGEF10 TNRC18 NDRG4 CPLX3 DPY30 ANP32A PCMTD1 NTPCR SPATS2 CNP FAU U2AF1 SNRNP27 FBXO48 ARF5 METAP2 FKBP4 FOSL1 TXN2 PLPPR4 TCF12 ID4 TXNL4A TOP2B BRD9 EIF4B PLA2G6 GADD45B CD74 GSG1 ATP2A3 ARRDC3 HP1BP3 COPG2 EIF3K SCOC PLXNB2 APEX1 CSDE1 HMGB1 MAPK3 PFDN4 MORC2 GABRB2 TIMM8B UBA3 PDXP SPA17 PTP4A2 KLC4 CREBBP CTDSP2 EIF2S3 WIPI2 CMC4 MYCN MRPL54 TTC9B EEF1E1 HNRNPA0 CCT8 CNKSR2 ATG3 ARHGDIA PECR ZNF462 NDUFB11 PDRG1 FKBP1B LSR CHD3 RGL4 ATP5F1E RABGAP1L SLC25A18 VTI1A ZNF827 SERPINE2 UBL5 CTNNBIP1 KCNMA1 SKP1 NELL1 MGAT5 SDHD NDUFA5 PRRC2B BBX LSM8 ITGB5 SLC52A3 QKI NRN1 PPP2R1B TRAPPC1 CACTIN ZCCHC17 HSPA1A SF3B2 ZSWIM5 DPYSL4 ELAVL4 SMARCA4 SAFB UBAP2 NUDT3 NEGR1 SOX2 MAPRE3 ABI2 DAPL1 SDHC NR2F2 TENT5C CHCHD2 MRPL19 AK5 SLC17A7 MMD2 U2SURP RAB21 LRRN3 TXNDC9 NDUFV2 SLC44A2 FXYD6 FAM168A ID1 RNF157 POLR2G PRDX1 ETFA MRPL2 GLRX GPATCH8 PAM16 MECP2 NYAP2 MIF SLC25A33 MLLT11 PNN GTF2F1 MRPL17 SPOCK3 MIDN RNF213 ATP1B1 CNR1 NRSN1 GABRQ NAA40 TMEM59 STX6 GPR3 PSMA2 MARCKS SCHIP1 CLCN3 SNCA ALDH7A1 CLIC4 JMJD1C CALCOCO1 MYH10 ST8SIA1 ATP6V1H PRRT1 AGO1 TRIM36 UBE2D2 DNAJC8 VMA21 F3 SPRYD7 ITM2A PHB1 AP1G1 UBE2E2 YBX1 ADAM23 SQSTM1 NDUFAB1 GADD45G MINK1 ENO2 MPHOSPH6 MRPS28 SERINC1 NEUROD2 TCP1 ITGAV AP3B2 CRHR1 BCL2L10 UQCRQ NUDC RALA NDUFS3 IGF2BP2 BAG3 RBM43 SDHA SLC3A2 EEF1D MTPN CADM3 PAIP2 HRAS CRTC1 ARK2C SLC29A4 ATG12 EXT2 DAPK1 SDCBP2 GPR85 SLC7A14 NOVA1 NPAS4 AHSG CLU CLK2 JADE2 KIF21A TSPAN5 MGRN1 PPP1R7 PCYT1B WTAP APLP2 CCDC6 SMARCD1 CLSTN1 SIDT2 CFL1 PSMC1 SMDT1 MRPL39 TRAPPC2L SLC25A6 STAM TARDBP WNK3 MRPS33 YBX3 COX4I2 PRPF6 TIPRL U2AF2 ARL2 DYNLL1 CD63 PSMB1 SRRM2 ZNF346 TUBA1C MESD COQ7 LMO1 PSMC2 CACNA1C AHCY SNRPD3 ZBTB4 ZNF865 G3BP2 NPDC1 PSMA5 ZC2HC1A PTPRN2 ZNHIT3 PRDX4 GNG13 NDUFA3 NCOR1 NPC2 DDX6 NDUFC2 HES1 ID2 SIK3 RNPS1 ATP5F1C ATP5MG MRPS16 BASP1 ELAVL2 TSPAN7 MN1 ARL3 ZFP36 RABL6 MPHOSPH8 RAB2A TMEM9 SLITRK5 GOLM1 GNG2 NEXMIF MRTO4 MRPS34 PNO1 MARK2 LUC7L PSMA8 SCN3B SLC7A6OS DDIT4 CAPZA2 ATP5F1D PNRC2 TSC22D3 DCAF7 SKIC8 CKB NAB1 ENTPD7 PLCXD3 KCNN3 NEO1 LARP7 ZBTB44 PSMD7 CLXN NUCLEOLIN NECAB2 SYDE2 SAP18 NDUFB9 DDT PTPN4 CTNNA2 MRPL21 SEC61G FAM32A RWDD1 NDUFAF2 MARK1 SIK1 TAF10 DNAJA2 SPIN1 MRPL49 GET3 NDUFC1 MPND FPR3 ETNK1 HMGA1 DBI DKC1 POLR2D RANBP1 TENM2 BLCAP CEBPD DGKK RSL24D1 OLFM1 RTN1 SMIM18 UPF3A SPTBN2 SRC NDUFA8 TP53INP2 LAMP2 TMEM258 WSB1 SPEN MEX3D ATRX PER1 SNAP91 BRK1 AAMDC UNC80 COXFA4 CSNK1G2 CHTOP PGBD5 EFNB1 NRARP PCBP2 CCT5 TTF1 IDH3B RNF10 KLF6 SUMO2 HEXIM1 AP2S1 VANGL2 UBE2QL1 BUD31 ATP6V1F RXRB SDHAF2 STMN4 UCKL1 NCOA4 NDUFB7 COMMD3 CBX4 PEX19 ZNF804A TAF15 LMTK1 HAX1 CSNK2B P4HB FOS CNOT6 SET NSF MAST2 ING4 CWC15 APOA2 HSPA5 FRMPD1 KCTD4 COPE ARPC1A EEF2K PAIP2B NOP58 HDAC6 YIPF4 ASH1L COQ10B MXD1 FAM163B TGOLN2 MFAP1 ATF7IP NRBP1 SOX5 PSMA3 AKT1S1 PLD1 NCOA2 DDX21 MYL9 PARP1 TBCB MSL3 KIFBP STAU1 CASC3 SREK1IP1 CCDC117 SUCLG1 ZC3H15 DCTN2 ATP5PB SPEG SLC8A1 DYRK1A COX6B1 CCNG1 BAMBI RBFOX3 HUWE1 PIN4 MDH2 PSMB3 ST8SIA5 PCNX2 FOSL2 HNRNPM SFRP5 FABP3 SLC25A39 NAA38 HIGD2A ISOC2 ELAVL1 EFHD1 MAPK8IP3 UCHL3 CUL1 LRP8 TP53INP1 CACFD1 HNRNPK CREBZF CLIP3 FOXG1 BHLHE23 MRPL10 RBP4 SSR3 LIN7C GABRA1 COPZ1 MRPL23 VPS35 SLC20A2 PKNOX2 RRAD SRSF9 TAF7 PLXNA1 SART1 CNTN3 SHISA4 PLK2 SFTPB VDAC1 GNAI2 NSA2 TOLLIP NAA20 ITM2B ATP6V1D DLG1 CAMSAP2 CHMP1B STX1B TTYH1 PSMB6 PDAP1 IER3IP1 PRKAR1B SMIM15 CALY ATP8A1 PPIB COX7B2 MRI1 BOC GNG5 TAF9 ATP1B4 ADGRB1 FIBCD1 MRPL51 PPP2R2D RGMB EPC1
Column: ACEL-23-e14251-s001.xlsx-Suppl_table_8-Unnamed_5

Paper: PMC11464125 (part 3 of 3)
